Paper: PMC11434218 (part 3 of 3)
Source: Rummagene, which extracts columns of genes from supplementary tables. Genes are given as human symbols even where the study used another organism, and not in the table's order.

Column: ADVS-11-2402457-s001.xlsx-Sheet1-P20_up
Genes (979): ABCA1, ABCA3, ABCG1, ABL2, ABLIM3, ABO, ABTB3, ACCS, ACER3, ACO1, ACOX2, ACP3, ACR, ACSS1, ACTA2, ACTBL2, ADAM12, ADAM19, ADAM28, ADAMTS16, ADAMTS6, ADGRF1, ADGRF4, ADRA1B, ADRB2, AHNAK, AIM2, AKAP3, AKNAD1, AKR1C1, AKR1C2, AKT3, ALDH3A1, ALDH3B1, ALOX15B, ALPK1, ALPK2, AMDHD1, AMIGO2, AMTN, ANGPT4, ANGPTL2, ANK2, ANKK1, ANKRD1, ANKRD33B, ANKRD50, ANO2, ANTXR2, ANXA10, AOX1, APBB2, APCDD1L, APH1B, APLN, APLP1, APOC1, APOL1, APOL3, APOL6, APOLD1, AREG, ARG2, ARHGAP18, ARHGAP24, ARHGAP26, ARHGAP29, ARHGAP31, ARHGEF2, ARHGEF28, ARHGEF37, ARK2C, ARL4C, ARRDC3, ARSJ, ASPG, ATOSB, ATP2B2, ATP5MF-PTCD1, ATP6V0A4, ATP8B2, AXIN2, AXL, B3GALT9, BAALC, BACE1, BACH1, BANK1, BARX2, BBOF1, BCAR3, BDKRB1, BDKRB2, BDNF, BEST3, BGLAP, BIVM-ERCC5, BLID, BMP4, BMP5, BMPER, BNC1, BNC2, BRINP2, BRSK1, BTBD19, BTC, BTN3A3, BUB1B-PAK6, C11orf65, C11orf68, C11orf71, C11orf96, C19orf38, C1QL4, C1QTNF2, C1R, C1orf21, C21orf58, C2orf78, C2orf81, C4B_2, C4orf50, CA13, CABP1, CACNA1H, CACNA2D1, CACNG8, CALB1, CALB2, CALD1, CALHM3, CALHM5, CALY, CAMK1, CAMK2B, CAPN5, CAPRIN2, CAPSL, CASP14, CASTOR1, CATIP, CATSPER1, CAV1, CAVIN2, CBY2, CCBE1, CCDC110, CCDC15, CCDC169-SOHLH2, CCDC180, CCDC190, CCDC191, CCDC192, CCDC85A, CCDC88B, CCL3L1, CCL3L3, CCL5, CCN1, CCN2, CCN3, CCT6B, CD177, CD274, CD36, CD44, CD99L2, CDC42EP2, CDC42EP3, CDH13, CDH2, CDH8, CDHR3, CDHR4, CDK5R2, CDKN2B, CEACAM1, CEBPD, CERCAM, CERKL, CES1, CFAP20DC, CFAP54, CFAP57, CH25H, CHRM4, CHST2, CIBAR1, CIMIP2B, CITED1, CITED4, CLCA2, CLDN1, CLDN16, CLIP4, CLMP, CMKLR2, CNTRL, COL13A1, COL5A1, COL5A3, COL6A3, CORO2B, CORO7-PAM16, CPA4, CPAMD8, CPE, CPQ, CREB5, CRISPLD2, CRLF2, CRMP1, CSAG1, CSAG2, CSAG3, CSF2, CSMD3, CSNK2A3, CSRNP1, CT83, CTAGE6, CTBS, CTNNBIP1, CTSE, CTSF, CTSO, CX3CL1, CXCL10, CXCL11, CXCL2, CXCL3, CXCL8, CXorf49B, CYP39A1, CYP4X1, CYP4Z1, DACT3, DAGLA, DAW1, DCBLD2, DCLK2, DDI2, DDX60, DENND2C, DGKA, DHX58, DISP2, DKK3, DLC1, DLG4, DMBT1, DNAAF9, DNAH5, DNAJB5, DNAJC15, DNAJC28, DNMBP, DOC2A, DOCK11, DOCK2, DPF3, DPYD, DRC12, DRD2, DSC3, DSG3, DUOX1, DUOXA1, DUSP1, DUSP10, DUSP5, DUSP6, DYNLT4, ECM2, EDIL3, EDN1, EFEMP1, EFEMP2, EFNB1, EFNB2, EGR1, EGR2, EGR3, EHBP1L1, EID2B, EMP1, EMP3, ENC1, ENKUR, ENPP2, EPGN, EPHA4, EPHA5, EPHB2, EPHX1, EREG, ERRFI1, ERV3-1-ZNF117, ETS1, ETV1, EVA1A, EVI2B, EVI5L, EXD3, EXOC3L2, F2R, F2RL2, F3, F8, FAM110A, FAM131B, FAM149A, FAM161B, FAM167A, FAM167B, FAT2, FAT4, FBF1, FBLN2, FBN1, FBP1, FBXO4, FCGR3B, FCMR, FGF1, FGF2, FGF21, FGFBP1, FGR, FHL1, FHOD3, FMO4, FOSB, FOSL1, FOXD1, FOXL1, FRAS1, FRMD6, FSD1, FST, FSTL1, FUZ, FZD4, GABRQ, GADD45A, GAL3ST3, GALNT10, GALNT4, GALNT9, GAS7, GASK1B, GATA3, GBP1, GBP3, GDF15, GFPT2, GGACT, GGN, GLDC, GLDN, GLI1, GLI2, GLIPR1, GLIS3, GLP2R, GNA15, GNE, GOLGA6C, GOLGA8N, GOLGA8O, GPA33, GPR162, GPR17, GPR78, GPR87, GPRASP2, GRAMD1B, GRAMD1C, GRAMD2B, GRID1, GRIK2, GRIP2, GRK4, H1-0, H2BC13, HABP4, HBB, HBEGF, HCN4, HEG1, HEPHL1, HERC5, HERC6, HHAT, HHIPL2, HID1, HKDC1, HLA-B, HOXB8, HOXB9, HRCT1, HRH1, HS3ST1, HS3ST3A1, HS3ST3B1, HS3ST5, HSPB6, HTR7, HTRA1, IER3, IFI44, IFI44L, IFI6, IFIT1, IFIT2, IFIT3, IFNE, IFNL1, IFT57, IGFALS, IGFBP2, IGFBP3, IGFBP7, IGFL1, IGFL2, IGSF10, IGSF9B, IKZF2, IL10RB, IL11, IL11RA, IL12B, IL1A, IL1B, IL1RAP, IL1RAPL2, IL20, IL20RB, IL24, IL31RA, IL33, IL33R, IL34, IL6, IL7R, INHBA, INPP4B, INPP5D, INSL3, INSYN1, INSYN2B, IQCN, IRAK2, IRS1, ISG15, ISL1, ITGA1, ITGA2, ITGA6, ITGB2, ITGB4, ITGB7, ITGBL1, ITIH4, ITPKB, IVL, JAG1, JAK3, JUN, KANSL1L, KATNAL1, KCNH3, KCNK2, KCNK6, KCNN1, KCTD11, KIAA1755, KITLG, KLF14, KLF15, KLF17, KLF2, KLF4, KLF6, KLF7, KLHDC1, KLHL29, KLHL35, KLHL4, KLK11, KLRC4-KLRK1, KRCC1, KRT1, KRT14, KRT34, KRT5, KRT6A, KRT81, KRTAP2-3, L3MBTL4, LACTB, LAD1, LAMB2, LAMC2, LAMC3, LBX2, LCE5A, LETM2, LGALS1, LGALS7B, LGI4, LGR6, LHFPL6, LIMS2, LIPH, LMNTD1, LMO2, LOC107985876, LOC107987067, LOC107987423, LOC728392, LOX, LOXL2, LPAR1, LPXN, LRFN3, LRMDA, LRP1B, LRRC17, LRRC3, LRRC71, LRRC73, LURAP1L, LUZP2, LYPD1, LYPD6, LYRM9, LYST, MACF1, MAF, MAFF, MAGI2, MALL, MAML2, MAML3, MAP1B, MAP3K7CL, MAPK10, MARCHF4, MATN2, MB21D2, MCAM, MCL1, MCRIP1, MCTP1, MESP1, MFAP5, MGP, MICAL2, MILR1, MISP3, MMP1, MMP10, MMP2, MMP28, MMP3, MR1, MSRB3, MX2, MYEOV, MYLK, MYO1F, MYO1G, MYZAP, NAAA, NALCN, NAT16, NAV3, NCALD, NCF1, NCF2, NECTIN1, NECTIN3, NEDD8-MDP1, NELL2, NEMP2, NEURL1B, NEXN, NFASC, NGF, NID1, NID2, NIPSNAP3A, NKX3-1, NKX3-2, NKX6-1, NLRP1, NLRP10, NME7, NMNAT2, NNMT, NOTCH4, NOX5, NPBWR1, NPTXR, NPY4R2, NR2E3, NR2F1, NR5A2, NRG1, NRG2, NRN1, NRP1, NT5E, NTNG2, NTRK1, NUTM2B, NWD1, NXNL2, OAF, OAS2, OASL, ODAD2, ODAD3, OPTN, OR2A1, OR2A7, OR5H14, ORAI3, OSBPL6, OTUD1, P3H2, PAG1, PAK1, PALM2AKAP2, PAPPA, PAQR6, PAQR8, PARVG, PATL2, PCBD1, PCDH1, PCDHB10, PCDHB14, PCDHB7, PCDHGA1, PCDHGA7, PCDHGB2, PCK2, PCLO, PDCD1LG2, PDE1C, PDE2A, PDE7B, PDE9A, PDGFD, PDLIM3, PDP1, PDZD2, PGBD2, PGM5, PHC2, PHLDA1, PHLDB2, PI16, PID1, PIGZ, PIK3AP1, PIM1, PITPNM3, PKDCC, PLAAT2, PLAAT4, PLAU, PLCB4, PLCD4, PLCG2, PLCH2, PLK2, PLPP3, PMAIP1, PNMA2, POGLUT3, POLD4, POLI, PPFIA4, PPP1R3C, PPP2R2B, PPP2R5B, PRAF2, PRAG1, PRCP, PRDM8, PRICKLE1, PRICKLE2, PRKCA, PRKCE, PRODH, PROM2, PRR16, PSG1, PSG2, PSG4, PSG5, PSMB9, PSORS1C2, PSTPIP1, PTCH1, PTGDS, PTGER4, PTP4A3, PTPRC, PTPRE, PTPRJ, PTPRM, PTRH1, PTX3, QSOX1, RAB30, RAB33A, RAB38, RAB43, RAB7B, RAET1L, RAMP1, RASSF4, RBMS3, RECK, RGS11, RGS3, RGS4, RGS6, RGS7, RGS9, RIGI, RIMS2, RNASE4, RNF144A, RNF144B, RNF152, RNF224, ROBO3, ROBO4, ROR1, ROS1, RP1L1, RPE65, RPS10-NUDT3, RSAD2, RTN4RL1, RTP4, RUSC2, RWDD2B, RXFP4, S100A1, S100A2, S100A3, S100A4, S100A5, S1PR1, S1PR5, SAMD4A, SAMD9, SAMD9L, SATB1, SAXO4, SCCPDH, SCG2, SCN3A, SCUBE2, SDC2, SDC4, SDR16C5, SDSL, SECTM1, SEMA3A, SEMA3F, SEMA4F, SERPINB13, SERPINB3, SERPINE1, SETDB2-PHF11, SH2D5, SH3BGRL, SH3RF2, SH3RF3, SH3YL1, SHISA2, SHISAL1, SHOC1, SIGLEC6, SLAMF8, SLC15A3, SLC16A12, SLC16A6, SLC1A1, SLC20A1, SLC22A11, SLC22A14, SLC25A34, SLC2A13, SLC37A2, SLC39A13, SLC45A1, SLC46A2, SLC5A4, SLC6A14, SLC6A7, SLCO1B1, SLCO1B3, SLCO1B3-SLCO1B7, SLCO2A1, SLIT2, SLITRK6, SLURP2, SMIM38, SNAI2, SNPH, SOBP, SOCS3, SORCS2, SOWAHB, SOX5, SOX9, SP140, SPAAR, SPACA9, SPAG17, SPARCL1, SPATA12, SPATA6L, SPATA7, SPDEF, SPINK4, SPOCD1, SPOCK1, SPRED3, SPRR1B, SPRY2, SPRY3, SPRY4, SPTLC3, SRGN, SRPX, SSC5D, ST3GAL6, STARD8, STAT4, STC1, STMN3, STPG3, STRADB, STXBP6, SUCNR1, SULF1, SULF2, SUPT3H, SUSD1, SVIP, SYCE1L, SYNC, SYNE1, SYNE3, SYT14, SYT16, SYTL1, SYTL3, TAS2R10, TBC1D2, TBC1D3C, TBC1D8B, TBCEL-TECTA, TCN1, TGFA, TGFB1I1, TGFBR2, TGM2, THBS1, THBS2, TIGIT, TK2, TLCD3B, TLCD5, TLDC2, TLE1, TLE4, TLR4, TMEFF1, TMEM132B, TMEM139, TMEM140, TMEM154, TMEM156, TMEM158, TMEM178A, TMEM229B, TMEM255A, TMEM40, TMEM45A, TMEM52B, TMEM8B, TMIE, TNC, TNFRSF21, TNFSF10, TNFSF18, TOX, TOX2, TP53AIP1, TPRG1, TRABD2A, TRAF1, TRAK2, TRANK1, TREH, TRIB2, TRIM22, TRIM73, TRPC1, TRPM2, TRPV2, TSC22D1, TSPAN11, TSPAN2, TSPAN5, TSSK2, TTC16, TTC34, TTC7B, TTLL11, TTYH3, TUBA1A, TUFT1, TWIST1, TXNIP, TXNRD3, TZMP1, UBA7, UBE2L6, UGCG, USH1G, UTRN, UTS2B, VEGFC, VIM, VSIG8, VWA5A, VXN, WDR31, WDR54, WLS, WNT11, WNT5B, WWTR1, ZBED2, ZBTB32, ZBTB38, ZBTB7C, ZC3H6, ZC3HAV1, ZCCHC24, ZDHHC24, ZEB1, ZEB2, ZFP30, ZFP36L1, ZFP90, ZHX2, ZNF177, ZNF185, ZNF365, ZNF585B, ZNF658, ZNF699, ZNF704, ZNF709, ZNF804A, ZSCAN5C

Column: ADVS-11-2402457-s001.xlsx-Sheet1-P18_down
Genes (659): A2M, ABAT, ABCA13, ABCB1, ACE2, ACER2, ACHE, ACOX2, ACTC1, ACTG2, ADAMTS10, ADAMTS20, ADAMTSL5, ADARB2, ADAT3, ADGRB1, ADGRD2, ADGRE2, ADGRG2, ADGRG3, ADRB1, AGAP2, AJAP1, ALOX12B, ALOX15B, ALOXE3, AMHR2, ANGPT4, ANK1, ANKRD22, ANKRD24, ANKRD63, ANKRD65, ANO2, ANTXR2, ANXA8, AOC1, AOX1, APC2, APOBEC3A, APOBEC3G, APOC1, ARC, ARHGAP30, ARL14EPL, ARNT2, ART5, ASB18, ASTL, ATP8B1, ATP8B4, AUTS2, B3GAT1, B3GNT3, BGN, BIRC7, BMERB1, BNC1, BOLA2, BRS3, BUB1B-PAK6, C11orf86, C2, C20orf202, C2CD4D, C3, C4BPA, C4BPB, C8G, CA9, CACNA1C, CALML6, CAMSAP3, CAPN8, CAPNS2, CAVIN3, CBFA2T3, CBLC, CCDC152, CCL22, CCL26, CCL3, CCL3L1, CCNJL, CD302, CD86, CDH16, CDH8, CDHR5, CDSN, CDX1, CEACAM1, CEACAM6, CEBPA, CEBPE, CECR2, CERS1, CFAP298-TCP10L, CFAP61, CFDP1, CGA, CGB2, CGB3, CGB5, CGB7, CGB8, CHRND, CIMAP1C, CIMIP2A, CLCA2, CLEC18B, CLEC18C, CLN3, CNGB1, CNTN4, COL17A1, COL21A1, COL9A2, COLEC11, CORO1A, CORO7-PAM16, CPNE4, CPPED1, CPZ, CRABP2, CRACDL, CREB3L1, CREB3L3, CRLF1, CSMD3, CST6, CSTA, CTF1, CXCL11, CXorf49B, CYP24A1, CYP2B6, DAW1, DBNDD1, DCAF8L2, DENND2A, DEPP1, DHDH, DHRS2, DHRS9, DISC1, DNAH3, DNER, DOCK8, DPEP1, DPP6, DRGX, DSEL, DUOX1, DUX4, EBI3, EDAR, EFNB1, EIF3CL, ELMO3, ELOVL3, EMILIN1, ENDOD1, ENG, ENTREP1, EOMES, EPHA1, EPS8L3, ERBB4, ERVH48-1, ERVV-2, F3, FA2H, FAAH, FAM25A, FAM25C, FAM25G, FAM3B, FAM43A, FAM78B, FARSA, FAT2, FBLN7, FBN1, FCRLA, FCRLB, FDFT1, FFAR4, FGF1, FGFBP1, FGFR2, FHOD1, FN1, FNDC4, FOXD4L3, FOXJ1, FOXN1, FOXQ1, FRG2B, FRG2C, FRMD3, FSD1, FTCD, FUT3, FUT4, FXYD6, FYN, FZD8, GALM, GALNT18, GAREM1, GAST, GBP5, GCNT3, GDF1, GDF6, GDPD3, GFI1B, GHDC, GJA5, GJB2, GJB4, GLB1L2, GNA15, GOLGA6A, GPER1, GPR146, GPR17, GPR50, GPR83, GRIN3B, GRK7, GRM4, GUCY2D, H1-8, H2AC14, H2AC8, H4C11, HAL, HAS3, HBA2, HCAR2, HCAR3, HDC, HEPHL1, HEY1, HMGA2, HMGCS1, HMSD, HMX3, HNF4A, HOMER3, HRNR, HS3ST1, HS3ST3A1, HS3ST3B1, HSD17B7, HSD3B1, HSD3B7, HSPA1A, HSPA1B, HSPA6, ICAM1, ICAM2, IFNL1, IGFBP7, IGFN1, IGSF9B, IL13RA2, IL16, IL18R1, IL1R2, IL1RN, IL20RA, IL21R, IL27RA, IL32, IL33R, INAVA, INHA, INKA1, INS, INSL4, IRF6, IRGM, ISM1, ITGAM, ITGB3, ITGB6, JMJD7-PLA2G4B, KBTBD8, KCNE2, KCNF1, KCNH2, KCNK12, KCNN2, KCNN4, KCNQ2, KCNS3, KCP, KEAP1, KHDRBS3, KIF1A, KLHDC7A, KLHL13, KLK1, KLK10, KLK11, KLK5, KLK9, KLRG2, KRT14, KRT17, KRT19, KRT4, KRT5, KRT6A, KRT6B, KRT6C, KRT78, KRT81, KSR2, LAMA4, LAMC3, LAPTM5, LARGE2, LCN2, LDAF1, LDHD, LDLRAD2, LGALS7, LILRA3, LIPE, LIPN, LMF1, LMNTD1, LMTK1, LOC100653049, LOC101929805, LOC102725035, LOC105377805, LOXL1, LPAR5, LPAR6, LRG1, LRRC17, LRRIQ3, LRRN4, LRTM3, LSP1, LY6D, MAFB, MAGEA2, MAGEA2B, MANSC1, MAOA, MAPK8IP2, MARCHF3, MARCO, MARCOL, MATK, MBNL3, MFAP5, MFSD12, MLKL, MMP1, MMP19, MMP23B, MMP28, MMP8, MOCS1, MPPED1, MPZL2, MRC2, MSMB, MSMO1, MT1B, MTUS2, MUC2, MUC5AC, MVD, MVK, MYL9, MYO1G, MYOZ1, NACAD, NCCRP1, NCF2, NCF4, NECTIN4, NIBAN3, NID1, NKAIN4, NKD1, NKX1-2, NLRP10, NLRP11, NLRP4, NME4, NOS3, NPIPA3, NPTX1, NPTX2, NRXN2, NSDHL, NT5E, NTF4, NTRK2, NTSR1, OAS1, OAS2, OLFML3, OR2T12, OR51B5, OR51M1, OTOP2, OTULINL, OVOL1, PADI3, PAGE1, PALMD, PAOX, PAPPA2, PAX5, PCDH12, PCDH15, PCDHB13, PCK1, PCSK1N, PCSK9, PDE2A, PDE4A, PDE4B, PDZD2, PECAM1, PERM1, PGBD5, PHLDA2, PHOSPHO2-KLHL23, PI16, PI3, PIWIL1, PKN3, PKP1, PLA2G3, PLA2G4A, PLCB2, PLCH1, PLCH2, PLEKHO1, PLXNA4, PMM2, PNLDC1, POF1B, PPFIBP2, PPP1R14C, PPP1R1B, PRR20G, PRR22, PRR36, PRSS1, PRSS36, PRSS56, PRSS8, PSAPL1, PSD3, PSORS1C1, PSTPIP1, PSTPIP2, PTAFR, PTGDS, PTGS1, PTGS2, PTHLH, PTPRM, RAB40B, RARRES2, RASGEF1A, RASSF10, RDH16, REEP6, RETREG1, RFPL4A, RFPL4AL1, RFX8, RGCC, RHOH, RIMBP2, RNASE7, RND1, RNF144B, ROBO4, RORC, RPS10-NUDT3, RRAD, RSPH10B, RYR2, S100A2, S100A9, S1PR3, S1PR5, SALL4, SAMD9, SBK1, SBK2, SCEL, SCG5, SCGB3A2, SCN3B, SDCBP2, SEMA3F, SEMA5A, SERINC2, SERINC4, SERPINB2, SERPINB3, SERPINB4, SERPINB7, SERPIND1, SERPINF1, SGK3, SH2D1B, SH2D2A, SH2D4B, SHC4, SHH, SHISA2, SHISA7, SIGLEC15, SIRPA, SLA, SLC17A9, SLC25A41, SLC26A9, SLC27A2, SLC28A3, SLC35F1, SLC35G5, SLC38A5, SLC43A3, SLC4A11, SLC51B, SLC52A3, SLC5A11, SLC6A12, SLC6A19, SLC7A7, SLCO2A1, SMIM10, SMIM24, SNAI3, SNTG2, SOAT2, SOWAHD, SPANXA1, SPIN2B, SPINK1, SPINK13, SPNS3, SPOCK1, SPON1, SPRR1B, SPRR2D, SPTB, SPX, SQLE, SRGAP3, SRSF8, SSTR5, STX1B, STYXL2, SUN3, SWSAP1, SYK, SYNJ2BP-COX16, SYP, SYT16, SYT8, SYTL4, TACSTD2, TAGLN, TBXA2R, TC2N, TCN2, TFAP4, TFF1, TGFB1I1, TGFBR3L, THEM5, TICAM2, TIMP3, TLE2, TM4SF5, TMC5, TMC7, TMEM125, TMEM154, TMEM168, TMEM171, TMEM176B, TMEM231, TMEM238L, TMEM38A, TMEM59L, TMPRSS6, TNF, TNFRSF1B, TNNC1, TNNI2, TNNI3, TNNT3, TNS1, TP53TG3, TPO, TPSG1, TRIM10, TRIM15, TRIM21, TRIM31, TRIM34, TRIM40, TRMT9B, TRPV4, TSLP, TSPAN1, TSPAN19, TSSK6, TUBB3, TUBB8, UGT1A7, UPK1B, USH1C, VANGL2, VASH2, VASN, VCAN, VGF, VTN, WIPF1, WNT7A, WNT7B, XDH, ZBED2, ZBTB32, ZC3H12B, ZDHHC1, ZFP42, ZFP57, ZNF117, ZNF253, ZNF429, ZNF597, ZNF724, ZNF747, ZNF80, ZNF831, ZNF846, ZNF85, ZP3

Column: ADVS-11-2402457-s001.xlsx-Sheet1-P18_up
Genes (829): ABCA5, ABCB6, ABCC3, ABCG1, ACBD7, ACCS, ACRBP, ACSF2, ACSS1, ACTBL2, ADAMTS13, ADARB1, ADGRG5, ADGRL2, ADM2, ADORA2A, ADRA1B, AGO4, AGT, AGXT, AHR, AJUBA, AK5, AKR1B10, AKR1B15, AKR1C1, AKR1C2, AKR1C3, AKT3, ALDH1A1, ALDH1L2, ALDH3A1, ALPI, ALPK3, AMBP, AMDHD1, AMIGO1, AMOTL2, ANK2, ANKAR, ANKK1, ANKRD1, ANKRD33B, ANKRD55, APH1B, APLN, APLP1, APOL1, APOL3, AREG, ARG2, ARHGAP24, ARHGEF17, ARHGEF2, ARHGEF37, ARK2C, ARL14, ARPIN, ASB4, ASNS, ASZ1, ATF3, ATG2A, ATOH1, ATP6V1G2, ATP8A1, ATP8B2, AVIL, AXIN2, B4GALNT1, BACH1, BACH2, BANK1, BBOF1, BCAR3, BDH2, BDNF, BIVM-ERCC5, BMP2, BMP4, BMP5, BRSK1, BTBD19, BTN2A2, C10orf62, C11orf65, C11orf96, C19orf38, C1R, C1RL, C21orf58, C2orf81, C4B_2, C4orf54, C9orf153, CA13, CACNA1G, CACNA2D1, CALCB, CALCR, CALD1, CAMK1, CAMK4, CAPN5, CAPN9, CAPSL, CASKIN2, CATIP, CATSPER2, CBL, CBS, CCDC110, CCDC144A, CCDC146, CCDC148, CCDC149, CCDC169, CCDC169-SOHLH2, CCDC17, CCDC180, CCDC191, CCDC33, CCDC88B, CCN1, CCN2, CCN5, CCR1, CD37, CD7, CDC14A, CDK5R2, CDKN2B, CDKN3, CDRT4, CDYL2, CEACAM19, CEP112, CEP85L, CERKL, CES1, CFH, CFI, CFP, CIBAR1, CIMIP2B, CITED4, CLCNKA, CLDN11, CLEC18A, CLEC4A, CLIP4, CLPSL2, CMYA5, COL15A1, COL24A1, COL4A4, COXFA4L2, CPAMD8, CPE, CPEB3, CPQ, CPSF4L, CPXCR1, CRMP1, CSNK2A3, CSRNP1, CSRNP3, CTAGE6, CTSF, CTSO, CXCL2, CXCL3, CXCL8, CXCR5, CXXC4, CYP2F1, CYP2U1, CYP39A1, CYP4F11, CYP4F3, CYP4X1, CYTH1, DAGLA, DBP, DCAF10, DCLK1, DCLK2, DCST2, DDR2, DEFB1, DENND2C, DENND5B, DIPK1A, DMBT1, DNAAF9, DNAH11, DNAH17, DNAI1, DNAJB2, DNAJB7, DNAJC18, DNAJC28, DND1, DNM1, DOC2A, DOCK11, DPF3, DPYSL4, DRC12, DRICH1, DUOXA1, DUSP1, DUSP10, DUSP8, DYNC2H1, DYRK1A, EBF4, EDIL3, EDN1, EEIG2, EFHC2, EGF, EGLN3, EGR1, EGR2, EGR3, EID3, EIF4E3, ELOA2, ELOVL4, ENDOV, ENO2, ENO3, ENPEP, EPB41L5, EPGN, EPHA4, EPHA5, EREG, ERICH2, EXD3, F2RL2, FAM110D, FAM120AOS, FAM124A, FAM13B, FAM149B1, FAM171B, FAM186A, FAM194C, FAT4, FBN3, FBXO36, FBXO4, FBXO41, FBXW10, FBXW10B, FCMR, FECH, FES, FGD4, FGF12, FGF21, FKBP10, FKBP1B, FOS, FOSB, FOXD3, FOXI1, FOXP2, FREM2, FRY, FSD1L, FST, FTL, FUT1, G6PD, GAA, GABARAPL1, GABRQ, GALNT13, GALNT4, GALT, GARIN1A, GATA3, GBA2, GBP1, GBP2, GCA, GCLC, GCOM1, GDAP1L1, GDF15, GIMAP2, GJB7, GJD3, GKAP1, GLDN, GLI1, GLIS3, GLRA3, GNAT1, GNE, GNG3, GNMT, GOLGA6C, GOLGA8M, GOLGA8N, GOLGA8O, GOLGA8Q, GP1BA, GPNMB, GPR173, GPR37, GPRASP2, GRAMD1C, GRIK2, GSTA4, GSTM3, GTPBP2, H1-0, H1-4, H2AC15, H2AC19, H2BC21, H3C6, H4C9, HAPLN2, HCN4, HEXD, HEY2, HHAT, HHIPL2, HIPK2, HMCN1, HNF4G, HOXC13, HPCAL4, HSD17B14, HSFX2, HSPB6, HSPB7, HTR3A, HYKK, IFI44L, IFITM10, IL10RB, IL11, IL12RB2, IL20, IL24, IL6, IL7R, IL9R, INHBE, INPP5J, INPPL1, INSYN1, IQCN, IRAK3, IRGC, ITGA2B, ITIH4, ITPKB, IZUMO1, JAKMIP3, JUN, JUND, KALRN, KATNAL1, KCNE3, KCNJ14, KCNK6, KCNMB4, KDM6B, KIAA0319, KIF12, KIF21B, KIF27, KIF5C, KLF10, KLF11, KLF15, KLF6, KLF9, KLHDC7B, KLHL35, KLHL4, KLRC4-KLRK1, KNDC1, KRABD2, KRT12, KRT20, KRT83, KRTAP5-1, KRTAP5-2, LAMB4, LARP6, LATS2, LDLRAD1, LGALS4, LHFPL6, LIPH, LMO4, LMOD1, LNX1, LOC102724594, LOC102724813, LOC105371932, LOC105372704, LOC105379561, LOC110384692, LOC112267855, LOX, LOXL2, LPAR1, LPXN, LRFN3, LRP12, LRP1B, LRRC3, LRRC32, LRRC39, LRRC51, LRRC66, LRRC73, LRRC75B, LRRN4CL, LURAP1L, LY6G6C, LYPD1, LYPD6, LYPD6B, LYRM9, LYST, LZTS3, MAFF, MAGI2, MAN1A1, MAN1C1, MAOB, MAP1B, MAP2, MAP3K14, MAP3K15, MB21D2, MC1R, MCAM, MCOLN2, MCOLN3, MDH1B, MEGF9, MGAT5B, MICOS10-NBL1, MID2, MISP3, MLF1, MMP7, MNS1, MOGAT3, MPP2, MROH7, MSRB3, MSS51, MUC20, MYCL, MYEOV, NAALADL2, NCALD, NDUFC2-KCTD14, NEBL, NECAB2, NECTIN3, NEDD9, NEURL1B, NFATC4, NHS, NIBAN1, NKX3-2, NKX6-1, NLGN3, NMB, NME9, NODAL, NOS2, NOX5, NOXA1, NPBWR1, NPR3, NPY4R2, NR1D1, NR1D2, NR2E3, NR4A3, NRCAM, NRSN2, NTNG2, NUTM2B, NXPE3, NXPH3, OBSCN, ONECUT2, OR2A7, OR2H2, OSCP1, OSGIN1, OTOF, P4HA3, PABPC4L, PADI4, PAIP2B, PAK1, PAQR6, PARD3B, PARP6, PARVG, PCBD1, PCK2, PCLO, PDCD1, PDE1A, PDE3A, PDE4D, PDE7B, PDGFC, PDGFD, PDK4, PDLIM3, PDP1, PDZD4, PELI2, PER1, PGM2L1, PHGDH, PID1, PIGZ, PIM1, PIP5KL1, PKD1L2, PKD2L2, PKIB, PLAC1, PLAC8L1, PLAU, PLCB4, PLCD4, PLEKHA4, PLK2, PLPP3, PLSCR4, PNCK, PNMT, PPARGC1A, PPP1R21, PPP1R2B, PPP1R9A, PPP2R2B, PPP2R5B, PRAF2, PRCD, PRCP, PRDM6, PRICKLE1, PRKAR2B, PRODH, PROS1, PRPF40B, PRR16, PRRT3, PRRT4, PSAT1, PSD, PSMB9, PTCH1, PTGR1, PTP4A3, PYGM, QRFP, QRICH2, RAB30, RAB33A, RAB40AL, RAB6B, RAPGEF4, RASIP1, RASSF6, RBMS3, RDM1, RECK, RENBP, RFNG, RGPD1, RGPD6, RGS11, RGS7, RHOB, RHOBTB1, RIMS1, RIMS3, RNASE4, RNF144A, RNF213, RNF39, RNF43, ROBO1, ROPN1B, ROR2, RORA, RPRM, RRAGD, RSPO3, RTKN2, RTL1, RTN1, RUBCNL, RUSC2, RWDD2B, S1PR1, SAMD4A, SAMD9L, SAMTOR, SATB1, SCARF1, SCCPDH, SCN1A, SCN3A, SCN4A, SDC2, SDK1, SEC14L4, SEMA4F, SEMA6D, SEPTIN5, SERPINE3, SETDB2-PHF11, SFTPC, SGTB, SH3BP5, SH3GL3, SHC2, SHOC1, SIDT2, SIGLEC10, SKIL, SLC10A5, SLC12A8, SLC16A6, SLC1A4, SLC22A13, SLC22A14, SLC22A4, SLC23A1, SLC23A3, SLC25A27, SLC25A34, SLC26A11, SLC2A12, SLC2A3, SLC30A3, SLC30A4, SLC43A1, SLC44A4, SLC44A5, SLC47A2, SLC5A12, SLFN12, SLIT2, SLITRK5, SMAD9, SMCO2, SMIM14, SMIM38, SMPX, SNAI2, SNCA, SNCAIP, SNED1, SNPH, SNX16, SNX19, SOBP, SOCS3, SORT1, SP5, SPATA31G1, SPATC1L, SPDEF, SPDYE6, SPECC1, SPEF2, SPEGNB, SPP1, SPRY3, SSBP2, ST3GAL6, ST6GAL1, ST6GALNAC1, ST6GALNAC2, STAB1, STARD5, STARD8, STARD9, STC1, STEAP4, STON1, STRA6, SVEP1, SVIP, SYNC, SYNE1, SYNPO, SYNPO2, SYT12, TANC2, TAS2R19, TBC1D3C, TBC1D3G, TBC1D3H, TBC1D3K, TBC1D3L, TBCEL, TBCEL-TECTA, TCF24, TEF, TEK, TENT5B, TESMIN, TEX22, TGFB3, THBS1, THBS2, TIGD4, TLCD2, TLCD3B, TLCD5, TLR4, TMC1, TMEM150C, TMEM178A, TMEM213, TMEM229B, TMEM25, TMEM269, TMEM52B, TMEM63C, TMEM86B, TMEM88, TMOD4, TMT1A, TNFRSF9, TNFSF10, TNFSF18, TP53AIP1, TPPP, TPTEP2-CSNK1E, TRABD2A, TRIB3, TRIM73, TRIML1, TRPC1, TRPM2, TRPS1, TSGA10, TSHZ2, TSPAN11, TSPAN2, TSPAN33, TSPAN8, TSPYL4, TTC16, TTC34, TTC39A, TTC7B, TTC9, TTC9B, TTLL7, TUBA1A, TUBAL3, UBA7, UBE2L6, UGDH, UGT1A6, ULK1, USP25, USP37, USP6, UTRN, UTS2B, VAMP2, VEPH1, VIT, VWA5B2, VWCE, WDR31, WDR86, WDR88, WLS, WNT5A, WNT5B, WSCD1, YPEL4, YPEL5, ZAP70, ZBTB7C, ZC3H12C, ZC3H6, ZCWPW2, ZDBF2, ZFP30, ZHX2, ZMYM5, ZNF177, ZNF189, ZNF223, ZNF233, ZNF280B, ZNF284, ZNF385B, ZNF391, ZNF418, ZNF467, ZNF546, ZNF615, ZNF658, ZNF704, ZNF705G, ZNF726, ZNF827, ZSWIM6
